Paper: PMC3752638
Gene lists read by software from the paper's tables and supplementary files (Rummagene). Names were converted to human gene symbols, whatever the organism studied; row order is not kept.

Column: f1000research-1-221.nxml--Unnamed_0
Caption: number indicates increased miRNA expression. Bold valuesones are associated with CAD. More explanation in **Table 5**  MiRNA predictions for target genes associated with significant coronary disease using TARGETSCAN.Individual miRNAs target genes identified as significantly different between patients with and without significant coronary disease were selecting using the context score, a sum of; site-type contribution, 3’ pairing contribution, local AU contribution, and position contribution. The lowest scores show highest predictionshsa-miR-494*SOCS6HMGCS1COL6A6BCAP29SCARB2IGF1RF11Rhsa-miR-490-3p*LEPIL1RAPCD63TGFBR1ADIPOR2MEF2Dhsa-miR-769-3p*FAM130A1SHPKKCNA5MARCKSPBRM1ISOC2MYCL1KPNA6KDSRCOLEC12TSPAN1PIM2KIAA1128
Genes (26): PBRM1 SHPK COLEC12 TGFBR1 CCSER2 ADIPOR2 ISOC2 IGF1R CSRNP2 IL1RAP CD63 MARCKS F11R SOCS6 MYCL COL6A6 SCARB2 BCAP29 KPNA6 LEP TSPAN1 PIM2 HMGCS1 MEF2D KDSR KCNA5
